Paper: PMC3765699
Gene lists read by software from the paper's tables and supplementary files (Rummagene). Names were converted to human gene symbols, whatever the organism studied; row order is not kept.

Column: 1479-5876-11-194-S1.docx-0-Gene_Symbol
Caption: expressed at a nominal level in psoriasis lesions compared with healthy controls (Additional file **1**)  Additional file 1: Table S1Selected atherosclerotic cardiovascular disease (ASCVD) genes significantly modulated in psoriasis lesional skin (LS) biopsies compared with skin biopsies from healthy normal subjects. Table S2. Selected atherosclerotic cardiovascular disease (ASCVD) genes with significant expression modulation in psoriasis serum compared with normal serum  Click here for file
Genes (22): AKT2, SOCS3, CXCL16, ADIPOQ, STAT3, NR1H3, SOCS1, NTRK2, AKT1, FLOT1, RIPK2, PIK3R1, CCL2, LEP, PPARA, SOCS2, FAS, IKBKB, CCL22, APOC1, TNFAIP3, FABP4
